Paper: PMC13600891
Gene lists read by software from the paper's tables and supplementary files (Rummagene). Names were converted to human gene symbols, whatever the organism studied; row order is not kept.

Column: v1.xml-Table_5-Unnamed_4
Genes (6): CD82, CKLF, MIEN1, POLR3E, POLR3F, POLR3G
